Source: Rummagene, which extracts columns of genes from supplementary tables. Genes are given as human symbols even where the study used another organism, and not in the table's order.

Genes (20): ACTB ALDOA ANXA7 ARRDC3 CAB39L CLDN7 EGFR ENO1 ENO2 G6PD GPI HK2 LDHA OVOL2 PAM PGK1 PKM SOX9 ZEB1 ZHX2
Column: Table1.xlsx-Supplementary_Table_S1-Unnamed_1

Genes (11): ANXA7 ARRDC3 CAB39L CASP7 CLDN7 ETV7 GAPDH IGFBPL1 LATS2 OVOL2 ZHX2
Column: Table1.xlsx-Supplementary_Table_S2-Unnamed_1

Genes (62): APBB1 AR CBX7 EBF1 FLI1 FOXD3 FOXF1 FOXF2 FOXN3 FOXP2 GLI3 HAND2 HIC1 HIF3A IKZF1 KCNIP3 KLF2 KLF8 KLF9 LMO2 LMO3 LYL1 MAL MEF2C MEIS1 MEIS2 MEOX1 MITF MYOCD NFATC1 NKX2-3 NKX3-2 NPAS3 NR3C1 OSR1 PBX1 PER1 PGR PHOX2A PHOX2B PKNOX2 POU2F2 POU3F4 RORB RUNX1T1 RXRG SETBP1 SOX10 SOX17 SOX5 TCF7L1 TEF THRB TSC22D3 TWIST2 WWTR1 ZBTB16 ZEB1 ZEB2 ZNF135 ZNF354C ZNF423
Column: Table1.xlsx-Supplementary_Table_S3-Supplemental_Table_S3_62_hub_TFs

Genes (11): APBB1 CBX7 HAND2 KCNIP3 LMO3 MEIS1 MEIS2 MITF PGR WWTR1 ZEB1
Column: Table1.xlsx-Supplementary_Table_S4-Unnamed_1

Genes (83): ABCG2 ACP5 AR ASCL1 ASNS ATP1B1 BAK1 BAX BCL2 BCL2A1 BCL6 BEST1 BIRC7 CCND1 CCNE1 CDH1 CDK2 COL4A3 CTSK CXADR CYP19A1 DBH DCT DUSP1 E2F1 EGFR EPCAM ERBB2 ESR1 FOS FOXP3 GATA4 GCM1 GMPS GPNMB GRHL2 HERC2 HES1 HIF1A HLTF HOXB4 IGFBP1 IL10 IL17RB IRS2 ITGA9 ITGB4 KCNMA1 KIT KLK3 KLK4 LAMC2 LTBR MC1R MET MLANA MUC1 MYC NPPA OCA2 PF4 PHOX2A PKP3 PLD1 PMEL POU5F1 PPARGC1A PRKCB PTGS2 RELA RLN1 RLN2 SERPINF1 SLC8A3 SMAD3 SOX3 SPRR1B TG TRPM1 TYR TYRP1 VEGFA YWHAQ
Column: Table1.xlsx-Supplementary_Table_S4-Unnamed_2

Genes (21): ANXA2 DDB1 DSP ENO1 FASN GATAD2B HDAC1 HDAC2 JAK1 KDM1A LDHA MAPK1 MBD3 MTA1 NONO PHF6 RBBP7 TRIM28 USP7 WDR6 ZEB1
Column: Table1.xlsx-Supplementary_Table_S5-Supplemental_Table_S5_The_Mass_Spectrometry_Details

Paper: PMC11347313
